Paper: PMC5573409
Gene lists read by software from the paper's tables and supplementary files (Rummagene). Names were converted to human gene symbols, whatever the organism studied; row order is not kept.

Column: 41598_2017_9819_MOESM2_ESM.xls-Supplementary_Table_4-Supplementary_Table_4_List_of_differentially_expressed_genes_associated_with_Mitochondrial_Dysfunction_pathway
Caption: The physiological characteristics of all of the participants are presented in Table **1**  data set 2
Genes (35): NDUFB10 COX6B1 NDUFS8 SOD2 FIS1 COX8A ATP5MC2 NDUFA5 NDUFB9 NDUFS5 ATP5MF ATP5F1C ATP5MG NDUFA2 NDUFS3 NDUFV1 ATP5F1D NDUFA13 NDUFA6 NDUFAB1 COX7A2 GPX4 NDUFS7 NDUFA12 NDUFS6 NDUFB7 COX5A NDUFA1 ATP5F1B CASP3 NDUFB4 COX5B PRDX5 ATP5ME COX4I1

Column: 41598_2017_9819_MOESM2_ESM.xls-Supplementary_Table_5-Supplementary_Table_5_List_of_differentially_expressed_genes_associated_with_Protein_ubiquitination_pathway
Caption: The physiological characteristics of all of the participants are presented in Table **1**  data set 2
Genes (42): USP14 TAP1 USP8 PSMD13 PSMC3 PSMD12 USP16 USP15 PSMB4 BIRC3 PSMB3 UBB PSMB1 HLA-C PSME1 USP22 PSMD8 DNAJC22 HLA-B B2M SKP1 PSMA3 PSMC5 HSP90AB1 USP3 HSPB6 PSMB7 HLA-A PSMB9 PSMD4 PSMD3 PSMA7 IFT25 DNAJC7 UBE2G2 HSPB8 DNAJB1 UBE2E1 PSMA1 UBE2L6 STUB1 USP7

Column: 41598_2017_9819_MOESM2_ESM.xls-Supplementary_Table_8-Supplementary_Table_8_List_of_all_upstream_regulators_identified_1_hour_after_heatstress_using_a_threshold_of_-log_P_value_1_301_p_0_05
Caption: The physiological characteristics of all of the participants are presented in Table **1**  data set 2
Genes (218): UCHL3 INSR ITK TAPBP IRF3 POLG IRF5 PDE11A CIITA MYCN LONP1 TAOK2 CREBBP PARP9 EFNA3 NFKBIA SRSF2 BRD2 IFNA2 MTOR CD40 PARK7 IRAK4 PSMB5 RELA RRP1B IL21 CHCHD4 CST5 IL6 CCN5 FLI1 TLR7 IFNLR1 CYTH3 FTMT NUBPL OSM GFI1 EIF4E NRF1 GH1 F2 DDIT3 MED30 EGF CNOT7 UHRF2 HNF4A IL18 JUN CDKN2A TAF6 ARNT2 PAX3 PPARGC1A CDK9 SOCS2 RHO PDCD1 NACC1 CEBPA EBI3 HDAC5 FAS IFI16 SRSF1 VEGFA MATK PAF1 TNFSF11 STK17A RICTOR IGF1R COMMD1 ATF5 RFXANK RARB PEMT TNFSF10 ETS1 MKNK1 PTPN6 ESR1 HRAS HOXA9 DEK FOS NLRC5 IL7 IL15 SHC1 TP53 NOD2 IL2RG DYSF IRAK3 SPP1 STAT5A EIF3M CKLF FN1 PIK3C2B EFNA4 NFE2L1 APP KRAS IL2 PSMB9 CYTH1 IRF2 MAPK8 CSF3 SMARCA4 CD40LG SPI1 SOCS1 CAT EP300 TICAM1 ESRRA SLC25A4 BTK GAPDH IL5 TNF ARNT RUNX3 NLRP12 SBDS NFE2L2 IL1B IRF9 JAK1 E2F1 NKX2-3 SOD1 SIM1 TRAF7 SP1 NXF1 FOXO3 APOE KITLG MPZ PGR TGFB1 CLDN7 EBF1 P4HB CTSD GAST SIRT6 ABCB7 LAMP2 EIF2AK2 TLR4 IFNG SREBF1 HTT MAP3K14 TRIM24 IL3 IFNL1 WT1 FLT1 PSMB10 IL4 DOCK8 SYVN1 ZNF224 SATB1 CREB1 HSF1 MAPK9 PML ZAP70 IL27 CXCL12 PRKCA STAT1 MAPK1 RB1 IRF7 NR3C1 XBP1 MAPT TAL1 CD28 SAMSN1 PTEN MYC EGFR EFNA5 KLF3 KDM5A IL10 HIF1A ADORA2A PSEN1 GPR34 RFX5 QKI S100A2 HEXIM1 ECSIT OGA IGF2 ATF4 RILP CASP8AP2 EPO TGM2 MAX IPMK CDK10 PRL POLR2A

Column: 41598_2017_Article_9819.nxml--Upstream_Regulators
Caption: each time-point (10 in total) were selected based on the overlap ρ value (Table **3**)  List of the most significant upstream regulators identified after heat stressT1PGRCD3IL2CD28IL15T2RICTORMYCNCD40LG
Genes (7): CD28 IL2 IL15 MYCN PGR RICTOR CD40LG
